Paper: PMC4138798
Gene lists read by software from the paper's tables and supplementary files (Rummagene). Names were converted to human gene symbols, whatever the organism studied; row order is not kept.

Column: NIHMS59440-supplement-Supplementary_tables.xlsx-Expanded_Families-Unnamed_0
Genes (85): NDUFB4, EIF1, TMSB10, RPL28, RPS24, ZC3H13, GAPDH, REG1A, FAM32A, DPPA5, SERF1A, HLA-A, HMGB3, SPATA31A7, EIF1AX, H2BW2, CLC, RPL26, H2AB1, S100A10, RPS25, ATP5MK, NDUFS7, SAGE1, TRIM10, CD1A, RPS15A, RPL10L, RPS6, ASMT, RPL24, RPL19, SNRPE, IFITM1, SCGB2A1, EIF5, NPAP1, RPL32, EWSR1, RPL8, NOP10, C2orf78, RPS10, FDPS, UTF1, MUC16, SNRPD2, ZNG1A, RPS15, RPL30, RPS27A, RPS17, DNAL4, CKS1B, RPS2, LCE6A, ATP5MG, RPL29, ZNF30, RPS3A, RPL34, TMEM181, NUTM2G, ATP5MF, RPS7, H3-3A, NDUFA3, ATP5PD, PTMS, HMGN2, RPA2, RPS27, KRT39, RPL21, ERVW-1, CSTA, HNRNPA1, ST13, ZNF99, RPL5, MUC3A, TEX14, ZNF267, RPL31, ARPC3

Column: NIHMS59440-supplement-Supplementary_tables.xlsx-Contracted_Families-Unnamed_0
Genes (67): OR14A16, CLEC4A, NCR1, KRT3, H4C3, MAP3K10, OR7C1, KRT9, MROH2B, AKR1C1, KRTAP13-1, JUN, OR2C1, OR1E1, OR4K17, H2AC4, OR5F1, ABCC8, IFNA1, MAGEA1, NPM1, CRCT1, SERPINB10, OR2B2, H1-0, PRAMEF1, ZNF621, H3C1, H2BC3, OR2M2, OR5AN1, OR4K1, OR1D2, CYP3A4, GAA, PCDH10, DEFA1, UGT1A1, NLRC4, OR8A1, H2AJ, USP8, CYP4V2, FOXA1, KRTAP1-1, KRTAP4-9, OR7G3, DNAH11, MAS1, SSX1, H4C1, ZNF320, OR7A10, ZNF776, OR3A1, NCOR2, ZBED1, SIGLEC9, APOL1, ZNF132, OR52R1, ALPI, AMY1A, LELP1, ZNF112, APOH, OR5AC2

Column: NIHMS59440-supplement-Supplementary_tables.xlsx-Expansions-Gene_Symbol
Genes (24): RBM45, GCKR, ECRG4, UBL7, SLC25A6, C6orf120, LIN28A, DDX3X, FDPS, ROMO1, CCDC14, COA7, NEIL1, ASNSD1, C6orf118, FAM32A, IARS1, NAA50, TBCC, MYLIP, MAN2C1, SURF4, PSMC6, SCML1

Column: NIHMS59440-supplement-Supplementary_tables.xlsx-Pregnancy-Gene
Genes (44): GRN, TRO, RLN1, TEAD3, GNAS, CRH, HSD11B2, BCL2, LIF, SP3, CITED2, FLT1, TGFBR1, IGFBP2, ADIPOR2, TGFBR2, LEPR, RXRA, CYP27B1, IGFBP7, TGFB3, THBD, CLIC5, CSH1, PLAU, STS, EPYC, PTGS2, PGF, FCGRT, SPP1, STAT5A, STAT5B, CD38, MUC1, APOL2, LNPEP, JUNB, SP1, CSH2, ADM, HPGD, KLF9, FKBP4

Column: NIHMS59440-supplement-Supplementary_tables.xlsx-Chr22-Category
Genes (40): PTGS2, FANCA, FMN2, CENPI, BMPR1B, XDH, ADAM2, INSRR, MMP14, DEDD, ACVR1, UTP14C, PPARD, SLC26A8, CADM1, PDILT, NR2C2, SPATA4, KLF17, OVGP1, MKKS, RPS6KB1, TCF7L2, SOX30, LFNG, PIWIL2, HEXA, ADCY10, IDE, SIRT1, B4GALT1, INHBA, BSG, OSGIN2, HSF2, SERPINA5, NODAL, TBX3, TGFB2, RNF17

Column: NIHMS59440-supplement-Supplementary_tables.xlsx-PositiveSelection-Unnamed_0
Genes (53): FOLR1, AKAP10, COXFA4, HPS1, NDUFB2, PLAUR, NDUFB9, GMCL1, TEX19, SFXN4, GLP1R, SERPINA3, TAS2R10, GHSR, NDUFS2, PTPRC, PRG2, TMEM176B, NDUFA3, CLEC4A, EDN1, FPR2, AKAP4, IL5, IL12B, LNPEP, CD46, LEP, ANKZF1, TMEM207, A2ML1, TFAM, CATSPERG, FOXRED1, SAMHD1, CD48, TLR9, NDUFA8, LVRN, HHIPL1, NDUFA10, CSF1, EFHC2, NDUFS3, EGF, TMEM31, PARP15, IGF1R, BMP5, CAP1, MBL2, KRT8, IGF2

Column: NIHMS59440-supplement-Supplementary_tables.xlsx-Targeted_Sequencing-Gene
Genes (41): BMP2, IGFBP6, IGFL2, BMPR2, FSTL5, BMP8A, FSTL3, IGFALS, IGF1R, BMP6, GDF2, GDF7, BMP15, GDF15, GDF3, BMP2K, GHSR, BMP8B, GDF6, WFIKKN1, INHA, BMP10, FSTL4, ACVR2B, FSHB, GDF10, IGFBP2, GDF9, FSHR, GDF11, IGFBP5, BMP1, IGF2, IGF2R, LHCGR, IGF2BP2, IGF2BP3, IGFBPL1, BMPR1B, BMP4, IGFBP4
